Paper: PMC5516865
Gene lists read by software from the paper's tables and supplementary files (Rummagene). Names were converted to human gene symbols, whatever the organism studied; row order is not kept.

Column: npjsba201634-s3.xls-Table_S2_CNI_Screen_pAKT-Ligand
Caption: three technical replicates within each plate for each ligand stimulation and one experimental replicate (**Supplementary Table S2**)  Click here for additional data file
Genes (35): BTC, CXCL2, CCL4, CXCL3, IL2, CXCL1, EGF, CCL19, KITLG, IGF1, BDNF, IL4, ADAM17, MMP9, HGF, CSF1, CXCL8, IL10, CSF3, IGF2, CCL22, IL13, GDNF, CCL2, CCL20, CCL5, CXCL12, IL15, IL18, FGF7, PRL, HBEGF, AR, IL6, CCL3

Column: npjsba201634-s2.xls-Table_S1_CNI_Screen_Conditions-Growth_Factors
Caption: the level of phosphorylated Akt at serine 167 (p-Akt (S473)) by ELISA (Figure 1a, **Supplementary Table S1**)  Click here for additional data file
Genes (33): CCL22, BTC, IL6, FGF7, CCL2, BDNF, HGF, CXCL1, IL10, CCL19, IL2, CSF1, KITLG, EGF, CCL4, IGF2, IGF1, CXCL2, CCL5, IL15, CCL3, PRL, IL18, HBEGF, IL4, CXCL12, CCL20, CXCL3, CSF3, AR, CXCL8, GDNF, IL13
